Paper: PMC13753672 (part 44 of 61)
Source: Rummagene, which extracts columns of genes from supplementary tables. Genes are given as human symbols even where the study used another organism, and not in the table's order.

Column: PTR-40-6154-s001.xlsx-Sheet1-Unnamed_140
Genes (1143): IMPA2, LGR6, IL17RC, LAMTOR4, BCL2L15, GGACT, NDUFAF8, CYC1, GLMP, SLC25A20, CYP26B1, COX4I1, BOD1, CCDC22, CEBPB, NR1H3, SLC40A1, FKBP5, HADH, F8A1, MVB12A, SDHB, FUT7, SLC25A5, IL12RB1, AQP3, BCKDHA, SWSAP1, RPS19BP1, SMARCB1, GAA, XKR5, ZFPM1, SLC22A5, UCP2, NPR1, TMEM147, MRPL27, TMEM208, SORD, DOHH, SLC16A5, DIPK1C, NELFCD, SERGEF, VRK3, MRPS24, PML, SAPCD2, THOC6, TOMM40L, HEY1, MAPKAPK2, MTFP1, GEMIN7, RPA2, SRPX2, PINK1, MRPS21, DEF8, LENG9, PRKAR1B, ANGPT4, C12orf57, CDC37, PCDHGC3, RAB20, NEDD8, FGD3, CHTF18, PNKD, PSME1, H2AZ2, SNTA1, CAMP, CDK2AP2, MGAT4B, OPLAH, RITA1, TTC39C, CCDC124, DES, WNK4, EIF1, MCAT, DNAJC12, ATP6V1B2, TCF23, MRPL14, NEURL2, CHPF2, COQ6, ENDOG, DNPH1, PARVB, AMDHD2, GSS, MAF1, ARL6IP4, PDE2A, BST2, SLC48A1, MROH1, ARL2, EPAS1, RMI2, FBXL8, FBXO21, UBC, CHD1L, JRK, TINAGL1, CHPF, EML3, EPS8L2, MUL1, PEX16, DTX4, PTH1R, EPHX1, M1AP, SLC2A9, SLC43A2, CCN5, VPS18, NCAPD2, FLCN, SLC8B1, AGRP, TGM3, PLXDC1, EFNA4, TYW1, CCL17, PNPLA7, PLBD2, NDUFA3, NRN1, MYO16, TALDO1, SDSL, CMSS1, SSNA1, BAMBI, NECTIN1, TMEM203, FAM221B, PMF1, KRT14, BAX, ECI2, ZNRD2, MYDGF, THBS2, TXNRD1, SMDT1, PHF5A, ISYNA1, FNDC10, NOP10, RPL39, LZTS2, TIGD3, MRPL54, SEC61B, TUBA4A, EPPK1, COQ9, DCXR, SHKBP1, ABCA7, EEPD1, GCH1, KLHL21, PRTG, TCN2, NDUFS8, P2RX1, TMEM106C, CCDC51, GSTA2, OGFOD3, SAYSD1, SMOX, SNRPD2, NDUFB7, RHPN1, TBCB, TGM2, MRPS6, ITGB7, AP2S1, NINJ1, THSD4, CCDC92, RAP1GAP, TMEM120A, LSM4, FIS1, ACOT1, PRSS16, FRAT2, TMEM14C, DDIT4, MRM3, MRPL34, IL1A, LAPTM4B, NUDT9, CNPY2, EMILIN1, SLC11A1, CMKLR1, COMMD5, MCM5, ST6GALNAC4, RPL9, GRN, PEX11A, DEPDC1B, ALKBH7, MMP10, NDUFB9, TMEM160, SLC41A3, CD300A, PPP1R14B, GPN2, SLC45A3, MLYCD, UBA52, PIR, CTSB, SACK1D, HMOX1, KHK, NUDT14, HSPB8, ABCB8, CST3, BCAR3, EEF1G, PLK1, ZDHHC14, TXNRD2, RGS12, ANAPC7, CFAP410, ACSF3, VPS51, MOCS1, GLA, PEPD, ARHGAP45, CELA1, PIK3IP1, GALM, RAMP3, CDCA5, CLPB, TMEM132A, TMEM229B, UNC119, C1QTNF5, SNRNP25, CTSZ, NME2, UCKL1, FOXF2, RETSAT, PTRH1, HS1BP3, NIPAL3, NRXN2, CBR1, DNAJC22, ACSF2, DDOST, TOMM22, ZSWIM7, DHRS3, MOCS3, MED28, NTN1, TDRP, DDT, DNASE2, NDUFC2, POR, MAN2B1, ECH1, ARHGEF19, PSMD13, SLC2A6, UQCR11, SNCG, MAD1L1, FBXO2, FSD1, CYB5A, ID2, MAD2L2, GCLC, PARS2, PPFIBP2, OBSCN, RBM19, PSMA5, MARK1, RPS6KA1, ST6GAL1, LTBP3, TOM1, GALK2, BMF, DARS2, KRT17, TEN1, PSMD2, SLC37A2, TSPO, BCKDK, DCPS, RDM1, SGCA, AICDA, INKA1, MFSD1, GUSB, RPL19, PLPP2, PTPRN, FOLR1, CCNO, DYRK3, USP5, NDUFA10, CREG1, AQP5, ARC, CNDP2, ASL, FMC1, RPS14, HDAC6, SIVA1, DUSP28, MRPS7, NUDT8, UQCC3, AAR2, NDUFV1, CYGB, RPL35A, FGGY, PDE1B, ARMC6, EEIG1, MMD, TMC6, TMEM53, TSC22D1, MRPS34, CNPY3, UAP1L1, ZC3HC1, PAM16, GSR, PTK7, GUK1, ADCK5, PITPNC1, DUSP2, NUDT6, CTU1, CEMIP, MINDY4, NT5DC2, DAND5, ABI3, CSTB, BRI3, CCL8, TWIST2, SLC35E4, NDUFB8, PSMG4, C1RL, SCRN2, ASIC1, NMNAT3, CHMP1A, RABAC1, RPS5, WDR27, RPP21, CYTH4, ATP5ME, GYPC, PSMB8, GFER, TNS4, SRXN1, TMEM158, POLR2F, SARM1, GSTA5, MMP17, HSCB, AGT, HAUS4, MCM7, PIK3R5, BOLA1, ZSCAN2, SYN2, STUB1, MPC2, KRT76, RPL13A, LRRC61, VNN1, GSTA1, CMC2, RPS11, AK1, RFC4, UBALD2, CARD14, TMEM141, POP5, RETREG2, HMGA1, COX5A, SBK1, FOXD2, GRHL2, POP7, HRCT1, MRPL4, TMEM98, MEGF8, GATA2, NAPSA, BDH2, MFSD11, DBP, PSMC3, NUDT15, COPS9, FMNL3, GTSE1, RPS27L, PSMB7, PTGIR, ACAA2, FDXR, PCBD2, PITHD1, PSMG3, SPSB2, MGST2, TMEM37, INTS11, S100A4, SDF4, NHEJ1, MRPL28, IL17RD, MMRN2, KCTD2, NUCB1, RACK1, ASGR1, RAB5IF, NDUFA2, SLC1A2, MED16, CDPF1, CRELD2, ATP6V0E2, TRMO, ALDH3B1, SYT7, TNFRSF1B, CCL24, ARHGEF10L, ESD, NCAPH2, GNGT2, DEDD2, KRT8, SIL1, HMGCS2, PGAP3, ATP5MC3, FKBP2, EXOC3L4, COQ8A, GDNF, H2AJ, GSTA4, PDK4, METTL26, MAB21L3, ALDH16A1, DPCD, VSIR, STRA6, PSMB6, MRPL45, ALDH9A1, PROCR, HINT1, MRPS18A, PSAP, FHOD3, RAB34, GSTO2, GTF2H4, NQO1, CDC25B, CFAP298, NOS2, FEN1, CDCA8, CCDC184, UFC1, GSTM1, CENPM, BRF2, ID1, DPH3, DMAP1, ADPRH, POLR2I, FTL, MEAK7, LCMT2, RENBP, GTF3C5, ZBTB7C, RHOBTB2, UPP1, TRAPPC2L, LOXL2, HAGH, GNPDA1, CCNF, NPHS1, IGFBP4, SLC22A23, BDKRB1, TMEM202, INO80B, PHOSPHO1, ACOX2, NGF, GPX4, USE1, TMEM179, HLF, MXD3, NXT1, MFSD6, CYFIP2, SCARB1, CLBA1, CCDC183, DGAT2, ADORA2B, ABCC1, RNH1, ADAMTS7, SDF2L1, DPP7, SUN2, ROM1, JAKMIP3, FAM180A, FZR1, YIPF2, HYAL2, WDR93, GRPEL1, NELFE, OAZ1, ACO2, SUMO3, MAFA, BLVRB, IL4R, OGDHL, EXOSC4, CDC20, IBA57, ARHGAP44, PHPT1, EEF1AKMT4, RAB43, CHID1, DUSP4, MOCOS, LRWD1, BAG1, CUEDC2, ATP13A2, OXLD1, PSMB4, SPR, MARCHF10, RXRB, SCO2, COQ7, KRT5, TMEM256, IGFBP7, MRPL10, DHRS7B, ASCC1, NFKBIA, ANKRD9, ELOF1, ENGASE, HAUS8, RAB1B, MUSTN1, ANGEL1, CROCC2, IVD, GTF3A, IFI27, CAD, ABTB1, RNF183, PEF1, PPT2, ATF6B, TMEM101, IMMP2L, ISCU, SMYD3, DCTPP1, SLC15A3, NDUFB2, PNPLA2, CTSW, HSPBP1, RAB37, HSD17B8, CLCN7, NME1, TRADD, KIFC3, ASRGL1, TMEM242, ETFB, ABHD12, NDUFA9, DDRGK1, AOC1, MED29, SSC4D, RPS19, RPS29, PTGES2, RASL11A, CD63, MKNK2, ENTPD5, NR1D1, TEDC1, OLFM1, SUMF2, SPC24, CEP89, KIF22, PSCA, TBKBP1, FNDC9, HDHD3, SEMA4D, HIC1, RPLP1, ICAM5, PEBP1, EEF1AKMT1, PTGS1, ABCC3, MRC2, EGLN2, ATP1A1, PEX6, WRAP73, CD68, EHMT2, COMMD1, PLIN3, RND2, LEF1, SLC12A9, RPL37A, DDX28, PSMB5, ABCB6, CADM4, UQCR10, HSD17B10, TMEM176A, FBLN7, ACAD10, CHCHD6, ID3, ETHE1, P2RX6, RPLP0, MAP1LC3B, CPT1A, AMIGO1, NAT9, NUBP1, GSTA3, SLC39A4, PHB1, CCDC85B, MIEN1, SLC39A3, ADCK1, TMEM119, ASTN2, CTSA, RPS3, MRGPRE, AP5S1, C1QTNF1, SLC35B2, ALYREF, PDK2, GATD3, PITPNM2, OIT3, KIF18B, ATP6V1F, RPS21, ALDH2, GET3, ATP5MC2, KEAP1, ATP5F1E, CFB, TMEM38A, POLR1C, PARK7, UQCC5, PRRX2, CFAP161, AARSD1, DNMT3L, DPT, MRPL44, CALR3, ELFN1, DPEP1, NME6, NDUFA8, DRC9, RNASEH2A, ACADVL, GPATCH3, HDAC5, ATP5PD, SLC33A2, DMTN, PRDX1, RPP25L, LRP4, GSTP1, KLK6, VGF, TSPAN4, OGFOD2, PSMD4, MIMS2, TECTA, CXXC1, RHOD, CSRNP1, H4C9, SLCO2A1, GATD1, UBE2T, KLHL36, PRR7, PHETA1, VWF, MAP2K3, DRAXIN, SMIM20, MRPL51, MYL6B, ORAI1, SEPTIN4, ABCC4, TBCD, RPS20, COPRS, RBKS, PXYLP1, FHDC1, SLC35H1, DLK2, ALAD, PLCD3, SF3B5, COMMD4, LRRC4B, ARSG, SUDS3, PRAM1, ADA, CENPS, MRM2, NDUFA7, IER3, PADI2, USP20, SQOR, TKT, DEPDC7, KPTN, FBXL15, RPN1, FBXO6, ATP8B3, FAM110A, TSEN34, PSMB10, CCR7, SMAD9, SAC3D1, TMEM86A, MC3R, AARS2, TMEM143, SHLD1, EEF1A2, NME3, TUFM, FTH1, SIN3B, ADAM11, POLR2E, NAGPA, ABHD4, RPS13, SCAND1, AP1S1, SAP30L, CCDC88B, NDUFS3, NDUFC1, PET100, UQCRH, CCDC107, CTSD, ITGB2, CYB561D2, PGD, WDR25, ABHD6, SNRPB, MRPL2, ATG101, PLD3, CHCHD2, SMIM12, ROMO1, SERPINA9, COMTD1, TPGS1, LIPE, PLIN4, FXN, HINT2, ALDH3A1, MFGE8, SLC2A8, SPG21, UQCC2, CAMK2A, SLC39A11, SDF2, CDKN2A, TMED1, ZNHIT2, SOD1, PAQR7, NUDT22, GADD45GIP1, SLC10A3, GSTO1, ATP5MF, CDK5RAP3, ACSBG1, SCG5, DGCR6, TBL3, LTBP1, ALAS1, MRPS28, NHP2, FARS2, AURKA, GLUL, A4GALT, UBB, ANGPTL4, BRME1, COA3, NAPRT, SH2D3C, POC1A, DIPK1B, TSEN2, SPG7, SSTR5, ALOXE3, PPARG, MPV17L2, H2AZ1, VPS11, TMEM140, GCLM, ACACB, DHX34, LRRN4CL, PSMA7, MINDY1, BCL2L1, CD14, TMEM176B, GGA2, TMEM223, DPM3, UPK3BL1, POLR2J, FAM174C, GDPD1, TBC1D2, NWD1, ALPL, COL14A1, METRN, RPLP2, PIH1D1, KLC4, MCRS1, COX6B1, IFI30, TESMIN, NEU1, THEM6, TMEM205, RRAD, MMP3, TSPAN5, GALNS, SLC5A6, NMRAL1, CIAO3, ZXDA, GRAP, RPL34, ARFGAP2, RPL36, PKIG, PTGES, ADAMTSL2, NEK2, PFDN6, GIPC2, CDKN2D, PPCS, TREML4, UBL7, EEF1B2, GCHFR, CD300LB, SORCS2, GSDMD, DOLK, PITPNM1, NEURL3, MRPL12, SERP2, NSMCE1, LARP6, CMBL, C8G, GSDME, INSL6, SELP, PSME2, TNXB, DDX56, GPAA1, DUSP9, CDH24, ZMAT5, EPHX2, SLCO4A1, POLD1, FRMD8, SLC20A2, COX14, RPS16, RPL18, KCNAB2, REX1BD, POU2F2, KLC3, AOPEP, IMP3, VAT1, PIGV, ATP6V0B, DRAP1, TMEM42, B9D2, NDUFS7, PRDX5, PRDX6, FAIM2, EIF2B5, TRIP6, CBR3, RPA1, ACADS, HIP1, MICU1, MTARC2, MAMDC2, XDH, UROD, ASB4, CD93, PXMP2, TYK2, TBC1D17, SQSTM1, ABHD8, WFDC3, SRP14, THOP1, DDX41, TIMM50, HDDC3, RFC5, COX19, SMIM7, TNNT2, ZNF394, PSMB3, THAP4, SLC6A6, TSKU, SLC66A1, SPTBN4, TIMP4, PSENEN, RBP2, FUCA1, FGFBP1, PLEKHA6, TIMM13, PMM1, PRDX2, ATRAID, TIMM22, LIPA, ATOH8, AHCY, COMMD9, IL27RA, AIP, MREG, EIF3F, HMGCL, HEXA, AUNIP, H2BC12, TMTC4, ARHGDIB, SORT1, ATOX1, CACNB3, NDUFB1, PLIN2, SOCS1, RNASEH2C, PRPF19, ACADL, RPL8, ANKRD34A, PGPEP1, CSF1R, INSYN1, NDUFS2, B3GALT4, MRPS16, SLC46A1, NUDT1, HEXB, CLPTM1, BDKRB2, PARP10, CHAF1B, PHLDA1, SEPHS2, CHST15, SEMA6C, GPC1, HTRA2, WDR81, MTFR1L, SYN1, MRI1, PAFAH2, HOMER3, GJC2, TNFRSF9, CLDN15, ITM2C, TOR4A, GABARAPL1, TAF6L, TBXAS1, ITGB5, CIAPIN1, LOXL1, SLC25A10, RANGAP1, FAH

Column: PTR-40-6154-s001.xlsx-Sheet1-Unnamed_142
Genes (1145): BIN1, ALAD, PHF5A, GUSB, DPP7, ARHGAP44, MRPL27, NDUFS7, UCP2, NDUFA8, UROD, HEXA, H4C8, AARS2, GSS, VRK3, DUSP9, MRI1, GUK1, TMEM14C, CTSL, VPS11, SNRNP25, C1QBP, CNPY3, COPRS, SLC1A2, TMEM38A, FKBP4, CRELD2, HAUS4, SART3, CMC2, RAB34, MRPS12, FAM221B, FBXO6, SDF4, MRPS6, COL14A1, TMEM42, SGF29, PSCA, SLC8B1, ARL6IP4, MARK1, EIF2B5, NAT9, WDR89, NUDT15, CCDC107, EIF3G, MFGE8, KLK6, MDH2, ALDH9A1, UQCRC1, LRWD1, TXNRD1, DTX4, RMND5B, MUL1, SEMA4D, OBSCN, RAB20, AOPEP, PANX1, NME6, MRPL38, WDR18, OTUB1, POLR2F, HSD17B10, NDUFA9, PTPRN, EEF1B2, TRIM63, SPG7, CHPF, FMNL3, RRP9, SAP30L, TBC1D2, SLC12A9, MC3R, COASY, ALDH2, GSTP1, MRPL22, DDX28, LEF1, CHTF18, NDUFS3, ALPL, SNCG, ASIC1, B3GALT6, RNASEH2A, HSPBP1, FOXF2, M1AP, SLC46A1, BAG1, EFTUD2, PTGES2, ARHGAP45, BOLA1, KLHL21, NINJ1, FEM1A, TWIST2, RHOD, HMGCL, DUSP1, MRPL12, SLC22A5, CTNS, MROH1, RETREG2, SHANK2, FAHD1, TDRP, PET100, NGF, CEMIP, GBE1, TRMO, TBC1D17, MRPL14, TBCD, RNF183, SRPX2, SNF8, ADCK1, MCM7, LAMTOR1, EIF3D, NPLOC4, MRPL44, LRRC73, FCSK, PIR, MRPS21, GCN1, ITPA, DDRGK1, ZC3HC1, LENG9, SLC40A1, MPP1, CGREF1, VPS51, PRDX2, GSR, GPN2, BCKDHA, INO80B, PPP1R14B, FRMD8, ATP13A2, USP39, TIMP4, RAP1GAP, ABHD4, BMP6, ATP6V0B, TMTC4, ADCY7, HSPH1, UQCC2, FKBP5, MRPL58, CCT7, ADAMTS7, MFSD6, VAC14, TAFA5, DYRK3, PIN1, TAF6L, AP2A1, GADD45GIP1, ACSF3, GALK2, NHP2, TNS4, PDE1B, UVRAG, JAKMIP3, RNH1, PDCD2, SHKBP1, NUP93, PTGIR, PSMB10, SGPL1, POLRMT, FLCN, HMOX1, RITA1, ETHE1, RASGEF1B, LRRN4CL, NME1, NOA1, IL27RA, AVPI1, SMIM12, ACADVL, DBP, EMILIN2, SLC25A10, P2RX6, UQCC5, DHX37, MRPL53, FXN, TMEM208, MRPL2, SORD, CSRNP1, STRA6, CDCA5, AGT, HMGA1, AQP3, THEM6, TNFRSF1B, UAP1L1, GABARAPL2, PSMB5, TOMM40, SCO2, VAT1, EEIG1, SLC20A2, MLYCD, PRTG, POLR2H, COMMD2, IL1A, NOP2, GDNF, WRAP73, CISD1, OGG1, PLCD3, COMMD4, C1QTNF1, MEAK7, COX5A, INTS11, ABCC2, VCP, CHCHD4, EIF3B, MOCS3, SGSM3, TMEM192, DET1, IBA57, USP5, ARHGEF10L, OGDHL, EPPK1, TUFM, BDH2, SRGAP1, MTARC2, RPS29, SNRNP40, HIC1, PNKP, PSMA5, GLA, ANAPC7, TBCB, INKA1, SRP14, ATP5MC1, PRKAR1B, STUB1, PROCR, USP20, RPL35A, HDAC5, ECH1, HYAL2, ATP6V1F, SLC16A10, ALPI, CYB5A, TMEM37, LRP4, FAM174C, LRP10, MCM5, THAP4, TNNT2, ARFGAP2, SPNS1, POLR2E, ACOX2, PLB1, NECTIN1, TSSC4, UPP1, PSMC5, GNPTG, CCDC183, PDF, IL17RC, BRME1, IRAK2, B3GALT4, ARC, PPCS, UBE2O, SELP, ATP6V0E2, LRRC14B, AAR2, UCK1, LVRN, CELA1, RNF128, SLC33A2, CST3, PPIP5K1, NR1D1, HRCT1, RPS19BP1, TNFRSF9, RBM19, AP2S1, UQCR10, PITPNM2, CLCA2, SLC35E3, ALYREF, NMNAT3, XDH, DOHH, GPX4, PLBD2, NDUFS2, CACNB3, OGDH, LARP6, ACAA2, TUBG1, PXMP2, DEPDC7, INSYN1, EPHX1, MRM3, SUMO3, GET3, DNAH6, TEDC2, CCT3, OIT3, ASB4, GCLM, SLC6A7, SRMS, HAGH, TMEM120A, AHSA1, MYO16, NPR1, TMEM119, FTH1, TESMIN, PDE2A, MRPS7, SGCA, SLCO4A1, ITGB2, FBXO24, FTL, CREB3, PRDX1, ETFB, POP7, EIPR1, HSD3B7, ABHD6, EIF1AD, CDH24, OAZ1, LRRC61, CYP2U1, POLR1C, ADORA2B, RPS19, MINDY1, ST6GALNAC4, ICA1, RRP12, NIP7, ORAI1, MYL6B, MRPS18A, CHCHD2, MAOA, CBR3, SLC35B1, TOMM40L, NDUFV1, CCDC92, MUS81, MON1A, CPT1A, ELFN1, LETM1, MVB12A, FUCA1, RBM38, SMIM26, GNPDA1, CHD1L, HDHD3, TIMM10, OLFM1, PPARG, NELFCD, UBE3D, PITPNM1, IVD, PPT2, CTSW, SLC35B2, TMEM229B, GSTA2, CNPY2, PMF1, ADCK5, SLC52A2, MOCOS, SCARB1, PARVB, PHOSPHO1, GPC1, ITPRIPL2, RPS27L, TMC6, SNRPD2, PLIN2, PUS1, METTL26, PNPLA7, KRT16, VPS33A, SYT7, MPI, ETS2, ANKRD9, TMEM101, POR, MRPL34, NUDT6, IER3, CDC6, CAT, TSC22D1, PIK3R5, ENTPD5, SNTA1, IMP3, PAFAH2, CTSA, H2AJ, FDXR, COMMD9, CUEDC2, GSTA5, GYPC, SLC11A1, BLOC1S3, RETSAT, MRPS34, TYK2, TIMM50, NEURL3, ZDHHC14, CCNO, TGM2, CD320, PINK1, CD14, MMP10, ACADS, MFSD1, THOP1, SLC6A6, ANGPTL4, OSER1, POLR2G, SLC5A6, KRT76, SHMT1, SDHB, ATP13A4, GRTP1, DCTPP1, KCNB1, SPR, ALG3, GABARAPL1, MAP2K2, TSEN2, MPC2, GGACT, NUDT14, RPA1, BRF2, RPS16, GREB1, DEDD2, UBE2T, CD68, ME1, SYN1, TMEM205, MED24, PADI2, CMSS1, AOC1, MARCHF10, ADGRA3, CDT1, EEF1AKMT4, MRPS18B, VWF, CCL24, SRXN1, UQCRQ, UFC1, TMEM158, GNS, ZNRD2, SPSB2, DUSP4, SIN3B, ABCB6, PSMB3, CCNE1, SCARB2, MTLN, RPN1, MICU1, DNASE2, MRPL45, RAB42, CCDC30, CCL8, CDC45, LRRC4B, GSTO1, ZXDA, B3GNT3, BYSL, MYDGF, TEDC1, RPP14, TEN1, NRN1, CYFIP2, ST6GAL1, REX1BD, PSMD13, PARL, MYBBP1A, SPSB3, HPDL, SCRN2, ABR, NTMT1, MEP1A, GRAP, FAM180A, EEPD1, PFDN6, MAFG, CLPTM1, GSTA3, ID1, TOR2A, ITGB7, DISP3, RAN, PDK4, TXN2, SMARCB1, NUDT22, PAQR7, IL33R, CAD, CENPS, ARMC6, CMKLR1, GALM, NWD1, FUCA2, FRAT2, MRPL10, NUBP2, IFRD2, GPS1, GDPD1, ASGR1, COQ6, BRI3, AUNIP, DEF8, MSANTD3, DHRS3, NHEJ1, TCN2, CRYAB, SSTR5, TMEM179, ANGPT4, NDUFA10, DPEP1, DDX39A, FMC1, CCR7, NQO1, UBC, PLET1, FDX2, SLC16A5, AARSD1, TPGS1, DUSP3, CHID1, BCAR3, FARS2, NDUFB9, ATP8B3, TRNP1, CSF1R, CHMP1A, DNPH1, TECTA, IFI30, CUTA, RHOBTB2, PWP2, TMEM238, POLR1D, TCF23, FGFBP1, PITHD1, LTBP1, L3MBTL2, LAPTM4B, CD300LB, MIEN1, MED29, ZFPM1, PHLDA1, TOM1, DGKZ, TMEM176B, NUDT8, GSTA1, PSMA7, TMEM109, MRPL17, TYRO3, DAND5, HLF, MRTO4, NUDT1, VNN1, SBK1, ZSWIM7, CALR3, RFLNB, SLC16A13, AQP5, NEDD8, RPL7L1, TMED1, DMTN, SAC3D1, IL4R, CLDN15, SLC25A20, SLC43A2, PYCR3, SLC25A33, ADA, ALG1, NEURL2, DLK2, FSD1, COMMD5, CFAP161, GPAA1, PLIN4, DIPK1C, MCRIP2, TTC39C, MAP2K3, GBA1, PTGES, KRT8, TP53, FAM220A, PRRG4, DPT, NDUFC1, MCAT, ABCC3, TXNRD2, HMGCS2, MFSD12, CTSB, MAMDC2, JRK, PHB1, ZBTB17, SLC66A1, PSMC2, PKD1L1, TMEM202, COX14, COMTD1, YJU2, IKBKG, PSMD4, MAD2L2, NOP16, GTF3C5, SLC20A1, DHDDS, RDH13, CXXC1, EEF1A2, TMEM86A, NUDT9, CHAF1B, CHAF1A, PEF1, FEN1, S100A3, CCDC51, METTL13, SDHAF1, TMEM203, ALKBH7, DDT, ABI3, CD93, NUBP1, POLD1, WFDC3, PRDX6, EIF2B4, SMYD4, SORT1, GTF2H4, PRPF31, ASTN2, CAMK2A, SAYSD1, VGF, WNK4, BAX, TBL3, C1RL, CSTB, HEXB, TMED9, EIF6, TWNK, RMI2, NOL6, CCDC85B, PSMB4, APEX1, DDX54, CD63, PEX11A, MRGPRE, NME2, ZMAT5, CCDC22, RPLP2, NFATC2IP, MRPS28, PRPF19, DGCR6, IGFBP4, GCH1, SEC13, GRHL2, RCC1L, RPA2, H2BC12, ACOT13, KRT5, BAMBI, ALAS1, ALS2, SLC15A3, COX19, MRPL57, LIPA, RNF157, RBKS, GNMT, UQCC3, TYMP, CTSD, TCF19, ATP1A1, SLC61A1, CTU1, RNASEK, HSDL1, MMD, GSTM1, SMDT1, PRMT1, MARS1, MTFP1, TIMM13, MMP3, KIFC3, THBS2, GPATCH3, PEBP1, NYX, PSMC4, BDKRB2, RPL37A, RXRB, SLC25A26, RBBP4, HSPB8, HOMER3, NDUFB1, SLC22A23, LIPE, PMM1, MRPL16, ROM1, AMPD3, FNDC10, LAMTOR4, TEX2, WDR81, POLR2I, ABCC1, COA3, CEBPB, ASL, EPB41, POLR1B, CLCN7, PSMC3, GRWD1, NXT1, CBR1, KHK, DHRS7B, NCBP1, GLUL, ESD, UFSP1, SERGEF, CIAPIN1, TNFRSF21, SERPINA9, DUSP2, HDAC6, CARD14, HSPE1, TREML4, CCDC124, GAA, EPS8L2, AP1S1, BLVRB, COPS9, MRPL36, ASPSCR1, EEF1AKMT1, MRPL4, HYOU1, ATP5MC3, SQOR, H2AZ1, UPK3BL1, AMDHD2, ACADL, ADRM1, MAB21L3, LGR6, SERP2, NDUFAF6, LRRC8D, EXOSC4, CLPB, ALDH3A1, CREG1, RND2, SLC39A7, FAIM2, EPHX2, PRR7, SLC35E4, NTN1, LAMC2, DDIT4, FBXO21, DNAJC12, MCM2, MRPS24, TMEM143, POLR2J, CYC1, SPTBN4, MTFR1L, SLC35H1, CDC34, GRPEL1, GGA2, SNRPB, CFAP298, DNMT3L, ATOX1, MCM3, ABHD8, POP5, GALNT11, THSD4, RANGAP1, SLC39A4, LOXL2, SMYD3, CCN5, MED22, SUMF2, GSDME, FBXL15, DGAT2, TYW1, ISYNA1, MOCS1, ABCA7, NRXN2, SF3B5, PITPNC1, PARK7, ATP6AP1, ATF6B, CLPP, LAMP1, SOD1, SLPI, SLC39A11, NOP9, RAB5IF, ACSBG1, NPHS1, MRPL11, GPR137B, NDUFB8, TLCD2, EXOC3L4, NKAIN1, PLPP2, GIPC2, FAM50A, SLC10A3, SEPHS2, CYTH4, SORCS2, ZNF394, COA7, BBLN, EPN2, CDK2AP2, GRN, NDUFA2, GSTA4, SQSTM1, ALDH16A1, ATP5F1E, ABCC4, CHD7, FGD3, RENBP, MED28, ELOF1, VMA12, GPRC5A, NDUFB2, EIF4A3, BPGM, IL36G, AMIGO1, PPM1G, CTSZ, PTTG1IP, ITGB5, TMEM98, MIMS2, THOC5, SCG5, CIB1, ATP5ME, UNC45A, NSMCE1, DHX34, DDX41, CDPF1, PTRH1, NME3, TSKU, ENDOG, DUSP28, MGAT4B, ATP6V1B2, LAYN, VPS18, ADSS1, PGD, PSMB6, DOLK, RPL39, SEC61B, ATIC, TBXAS1, ISCU, ABHD12, RABAC1, HTRA2, TUBA4A, ATG101, ADH5, ACYP2, PEPD, TMEM147, BUD23, IMPA2, WDR46, GALC, GSTO2, CAMP, MAPKAPK2, KANSL2, SUDS3, FGFR1, CD300A, CLBA1, TINAGL1, CHPF2, NOP10, CYP26B1, PHETA1, S100A4, PSMD2, ADPRH, MCTS2, THOC6, MIGA2, ABCF2, NEU1, NAGLU, LCMT2, BOD1, NOS2, RHEBL1, PNPLA2, CNDP2, HINT1, TRAPPC2L, MREG, RPLP1, TSFM, SLC48A1, PRDX5, ZNHIT2, PDCD2L, TIMM22, GLMP, CADM4, COLEC11, SLC25A5, DIPK1B, DPH3, POLR2L, TSPAN5, FOLR1, GCLC, RAMP3, TXNL4A, KRT17, GET4, QRSL1, MPV17L2, LTBP3, MFSD11, HAUS8, RPS14, SWSAP1, ANGEL1, SLC38A7, DDX56, TK1, NELFE, SMOX, DNAAF5, GFER, FBXO2, TMEM160, PSMB7, PTGS1, NAGPA, SUMF1, OGFOD3, MCRS1, SLC15A4, AIP, PEX16, IL12RB1, ANGPT2, PSMG3, UQCRFS1, TMEM132A, MRPS16, PSAP, AGRP, SPG21, TALDO1, COQ7, RNASEH2C, ALOXE3

Column: PTR-40-6154-s001.xlsx-Sheet1-Unnamed_144
Genes (378): LAYN, TMEM38A, GPR179, IGFBP4, SLC22A23, CAT, ABI3, RDH10, TMEM179, GALK2, SLC40A1, CNDP2, CAMKMT, SEMA4D, DISP2, HSD11B1, LMCD1, GDNF, BST1, CLDN9, GSTA4, FER1L6, SYN1, RAP1GAP, SLC6A6, ABCC4, GIPC2, MGST2, LGR6, NEURL3, ANKRD66, CATIP, ABCC1, CDH23, H3C15, SPN, RAB43, TNNT2, ST6GAL1, SLC45A4, TECTA, NID1, PRTG, CPT1A, IL16, NUDT6, ALAS1, FTL, SEPTIN4, TNR, DUSP4, GCHFR, ANGPT4, NAGPA, DNMT3L, PLA2G7, TRPV3, MGP, CD300LB, GPR153, NGF, TNFRSF1B, PIK3R5, EPHX1, KCNJ15, ENDOU, CCL2, C1QTNF5, IL6R, CYGB, SLC8B1, CARD10, PLET1, BDKRB2, FNDC10, HMOX1, FER1L5, ADCY7, AGT, PRICKLE4, SQOR, PGAM2, CCR7, MMP8, THBS2, SEMA5A, ETV4, LTBP3, IKBKG, GNG8, CCDC184, EBF2, ETV1, ITGB7, BLVRB, AKNAD1, IRAK2, SLC5A5, CD38, HLF, DLGAP1, SNX22, JAM2, TEC, BAALC, GLMP, TEX2, RASGEF1B, DDIT4, ATP1A3, SGCA, LRTM1, ISLR, GPR84, HMGA2, TRIM63, GDPD1, NRXN2, GPC1, SORCS2, DTX4, CD80, NPHS1, SLC1A2, ASB4, GSTA5, SLC16A11, OSGIN1, LAMB1, CD93, TENM4, TIMP4, INPP5D, MYLK2, IL17RD, PDGFRB, CCDC142, ADGRF5, XDH, GNGT2, IL18RAP, MYMX, MYO5C, TNFRSF21, PNPO, ESD, GFRA2, GAA, TLR7, PCDHA9, LRRC14B, TMEM176B, ADAMTS7, GSTP1, PTGIR, SNTA1, LRRN4CL, RENBP, ACOX2, FBXL22, CCL8, ITGB5, MGST1, FLCN, INHBB, APCDD1, OIT3, SLC66A1, LAPTM4B, EDNRA, NQO1, MYH11, GSTA3, FAM13A, SLCO4A1, TMEM229B, ELFN1, HRCT1, UGT1A1, MMP2, CFAP161, FAIM2, PRR33, ALOXE3, MFAP3L, MEP1A, RBPMS, MMP3, CDK2AP2, IL12RB1, KCNK2, CEMIP, GSTO2, CHRNB1, RNF183, FGF17, SORD, ACSBG1, H2BC12, HEXB, SLC46A1, INAVA, GPR137B, PTPRN, FTH1, COL18A1, ALDH3A1, TREM2, UAP1L1, PLCB2, UNC5B, STRA6, GSTM1, MFSD6, CCL11, TNS4, TMEM202, PDLIM2, FMNL3, ATP8B4, CFAP251, DPP7, GSR, ASS1, TMEM158, CYB5A, SLC11A1, ANGPT2, TRIM9, CTNS, GPR149, ZXDA, ENTPD5, ABHD4, CRACR2B, CCDC194, COL17A1, ITGB2, LHFPL2, ARHGAP24, KRT17, CD33, DUSP6, SRPX2, SYN2, CROCC2, GCLC, CTSD, SLC5A3, ARAP3, CTSH, EEIG1, PHOSPHO1, CHST15, ABCB6, OLR1, DMTN, ATP8B3, ASGR1, SLC8A3, PGD, TESMIN, SPRY4, DCHS1, RAB3IL1, FBXO2, VGF, NWD1, SEMA4A, GSDME, AMPD3, FUT2, SQSTM1, INKA1, SLC15A3, CFB, VSIR, FAM20C, FOXF2, OBSCN, CXCL16, MOCS1, MPEG1, ALDH3B2, TMEM86A, MBP, CSRNP1, VSIG10L, ADCYAP1R1, ZFPM1, KRT8, EAF2, GALNT15, MRGPRD, AGRP, PTGES, RAP1GAP2, RNASE1, TOR4A, HVCN1, CAMK2A, ARHGAP22, LRIG1, TKT, CD53, GSTO1, DPEP1, SERP2, CALR3, FGFR1, AHNAK2, SLC43A2, SLC9A9, LRRC24, PLIN4, GSTA2, CLDN15, CACNB2, GSTA1, MIMS2, TGFB1, PTPRE, NXPE4, PTGDS, ATG9B, ITGA10, ENHO, TYMP, AOC1, C1QTNF1, FAM180A, RORC, HTRA3, GPSM3, HIC1, B3GNT6, DPT, RAPGEF3, ACP3, CCDC3, PTGS1, CTSW, ERO1B, TSKU, ALDH2, RHOBTB2, MARCHF10, AOX1, HMCN2, UGT1A8, ETV5, ACKR2, FGFBP1, PLXDC1, CREG1, M1AP, PTGFR, SLC16A5, SLC39A4, TNNI2, OLFM1, TNXB, SLC6A7, MMD, GNPDA1, SPAAR, SLC48A1, DEDD2, ENTPD2, CHST11, KCTD14, GFI1B, GALNT9, ADAMTSL2, UPP1, GALR2, UBTD1, ATP6V0A4

Column: PTR-40-6154-s001.xlsx-Sheet1-Unnamed_145
Genes (942): CHMP4C, LXN, TET2, KTN1, CCDC148, SLC25A32, INTS6L, RBBP8, RB1CC1, UBA6, LRRC55, HAUS3, STK3, CCDC17, MASP2, RAB27A, ACOT2, RGS5, RBM41, LCTL, RAB11FIP2, SHROOM3, TRAF1, PPP2R3A, ZMYM5, CLU, GADD45G, CLDN19, CHPT1, IQGAP3, NOTCH3, CCDC74A, DPF1, TGFB2, SAMD5, ADGRL2, CBLN3, FAM162A, DUSP8, KLK14, NUSAP1, NHS, DKC1, LIG4, ODR4, CKAP5, ECSCR, AP1S3, AHR, AP1S2, ADGRG6, SLC16A3, DIAPH3, SSB, CCSER2, RPS6KA3, TARS1, CPEB1, ATP11B, PTX3, GPBP1, CEP170, TBC1D8B, IRF7, PLSCR2, KCNN3, COX6A2, AKAP11, CXCL10, RAB27B, SMC3, GRPR, VEPH1, CACYBP, FANCB, ESR2, SRSF10, MOSPD2, PRND, PPP3CA, PIPOX, PCMTD1, CHAC1, NTRK3, OFD1, ACBD5, ATAD2, RPGRIP1L, EPB41L4B, FAM199X, TPR, SPATA1, IFIT1, HOMER1, SEPTIN11, LRRC75B, DSCC1, MTHFD2, MUC2, BBIP1, PLEKHA4, CDO1, NLRP2, RSBN1, PHIP, GRHL1, RASL11A, PPIL4, SMARCA1, CENPC, GPR137C, CWF19L2, PAQR3, NSRP1, TRIP11, CD72, BOD1L1, CCDC39, CNGA2, WWP1, SASS6, ATR, POLQ, ARMCX4, CENPQ, TASOR, MYO9A, ADRA1D, PPIG, TMEM106B, ACTG2, NPAS4, GEN1, TCEA3, FST, MIS18BP1, GREM1, KNL1, MAPK12, NAMPT, IGF1, TMEM238, RGS2, TMSB4X, DQX1, TMEM255A, ARHGAP33, UVSSA, FAR1, ATP1B2, PTN, ITIH4, LARP4, FAM107A, RPGR, SNX13, RNASEL, MBNL1, PTBP3, CSPP1, RSRC2, FILIP1L, RSF1, CYP11B1, LLGL2, IREB2, PSIP1, SLTM, CENPF, TUBB3, LONP1, PSMB9, CCAR1, ABCB11, SCPEP1, SELENOH, NEGR1, ZFYVE16, AIF1L, PSD3, EEA1, BCLAF3, USP53, NUF2, NR1D1, FHL1, IGIP, RTN4RL2, ATAD5, ZBTB20, ID3, LCP1, HECTD2, RAD51AP1, OSTN, SMARCA5, LMBRD2, ANK2, PNPT1, ITGA1, ABRACL, BDNF, LRP2BP, PBRM1, HYCC2, GPER1, UGGT2, ADCY1, CCDC34, PAPPA2, SWT1, SENP6, TMEFF1, RGS8, MATR3, JAG1, ARHGEF15, WNK3, ALDH1L2, GDPD2, NAA15, GREM2, DIAPH2, POSTN, GLMN, MPHOSPH8, CHEK1, PURA, CDC73, SLC1A3, YY2, HK2, SULT1A1, TLR3, POLA1, CNTLN, HSF2BP, S1PR1, SEMA4G, RIPPLY1, BMPR2, KLF12, TNFAIP3, SORBS2, CDC6, CCDC152, CTPS1, SETX, PDGFRL, ID1, ESCO1, UPK3B, PIK3C2B, RASSF4, GDA, ZEB2, HAUS6, ZHX1, BRWD3, EHF, BCLAF1, RAB39B, CLMN, YME1L1, PGBD1, LANCL3, CASP8AP2, MEGF6, DRP2, GPX1, DUSP5, WT1, NOS2, TTK, ZGRF1, LRRC17, LRIF1, CYP51A1, ZFX, ERO1A, FIGNL1, U2SURP, CFAP100, CREB1, SAMD9L, NDC80, G2E3, P4HA3, VPS54, NEXN, KIF11, RALGAPA1, SYTL2, KRT80, KRT15, CEP162, KRT19, HELLS, ABCB7, ABLIM2, MFSD2B, SYCP1, MGA, TG, COL28A1, MYLK3, PCF11, BUB1, NCAPG, AXDND1, IRF5, ASNS, SLF1, SCLT1, TOP1, ABHD18, CACNA2D1, LIN7C, PHGDH, PIK3C2A, ACTA2, RAMP3, DACH2, ESCO2, TBC1D31, DEPDC1, FMOD, TENT5A, MTM1, ZFP62, HOXD3, MPP2, RBBP6, PSAT1, ITIH2, PAK3, UNG, RBMX, SLC1A5, P4HA2, BATF3, LNX1, CCDC82, WWC1, NEIL3, DDO, RBM39, CEP290, SHPRH, TRIM33, TK1, MID1, LGR4, CCDC66, LRR1, KIRREL3, ARHGAP20, PRRX1, CATSPERD, CENPK, SLC7A11, CEP83, NCAPG2, UBE3A, ZBTB18, PWWP3B, LNPK, KIF5B, RAD54B, NREP, ARHGAP29, SACS, ABCA4, TCF4, DUSP9, DLC1, SUSD2, TM6SF1, APLN, LYSMD3, SLIT2, RND1, LFNG, CCL20, CIART, KIF21B, TUT4, CISH, TAF1D, LRRCC1, TRIB3, LUC7L2, ZCCHC7, PRRG1, TPM4, SUZ12, REXO2, ALDOC, KRT83, SCAPER, LPAR4, REV3L, C4B, FAM135B, NPAS3, ANKRD49, KIF18A, TMEM161B, DEPP1, LUC7L3, EBF3, SPARCL1, XAF1, PGK1, P2RX3, IKZF2, TANK, YES1, ZFP37, TRPV2, SORCS1, CYB5R1, PRELID2, NOP58, DNM1L, MX2, PKN2, CAV2, EPHA4, RBM26, UPRT, ARHGAP5, SH3TC2, SPIN4, SNAI2, NRBP2, SLC7A1, FCHO2, GLS, RRM2, XPO1, PRSS27, CEP112, MICU3, HNRNPH1, IPO7, TAF15, MYBL1, CCDC18, CCN1, ACTA1, KIF20B, DGKE, HMMR, TMX3, UBXN2A, KIF15, KNTC1, PDE8B, CDKL5, DSEL, NOCT, SHCBP1, TTC14, OSGIN2, ECT2, RFX3, JMJD1C, TSC22D2, FOS, OSBPL8, PRP4K, ADAMTS1, PKNOX2, NCOA7, MYSM1, NPM1, ADAMTS6, PI15, NEB, SEPTIN7, TPM1, CHST3, RIF1, ANKRD26, SOAT2, RSBN1L, EGFL7, ZNF292, LRRC39, HIGD1A, RASA1, DBT, DDIAS, UHRF1, KLHL23, APPL1, FGFR2, ZDHHC21, F5, ID2, NOG, HMGN5, FAM135A, TOP2B, DNAJC2, LAMB3, FERMT3, MCUB, VGLL3, KLK10, ATP2A3, RBMS1, USP34, CIP2A, STBD1, FGF23, NEMF, MKI67, ADAMTS16, STC2, ORC4, BLM, LCORL, ISM1, CHD9, EIF3A, TMEM45A, RAPGEF5, ADAMTS5, FAR2, MBNL2, COPS2, TNNI3, NPAT, SCOC, ANKRD37, ZMAT1, SH3RF2, MYL9, PCLAF, CLSPN, TMTC3, EIF5B, KRT81, NOX4, EDN1, BBOF1, CDC50A, MPHOSPH10, TMF1, FGFR3, GULP1, EPRS1, NIPBL, RANBP2, ZRANB2, ETAA1, MSS51, NUCLEOLIN, RASGRP3, CCDC88A, IGF2, EIF2S2, OAZ3, SELENOT, CTH, BDP1, FZD4, ARID4B, WFDC12, C1GALT1, F8, CNGB1, TSPYL4, AMOTL2, CD46, KRT13, TPI1, CDKL2, NPNT, PLOD2, CEP295, PHF20L1, FAM228B, GPT2, KRAS, GPR17, BARD1, PPEF1, SVEP1, PSD4, SUV39H2, CCDC186, PAPOLB, PCM1, UPF2, EFNA5, VPS37A, PTAR1, NFIB, SPIB, PMS1, INHBA, TAGLN, DYNLT3, USP9X, STYX, IGSF9, ATRX, SYNM, ARID4A, HAS2, CCNE2, ODF2L, FXYD3, LIMS2, GRB14, OMD, ALDH18A1, MAP2, MED13, THOC2, EGR1, OGN, XK, AK5, AKAP9, CREB5, FLRT3, DDX10, EPM2A, RP2, IL1RN, ARRDC4, PNN, CRISPLD2, SFRP2, MAST1, BNIP3, DMXL1, IFI44, FMN1, SLC18A2, MARK1, TSGA10, FHL2, BOK, WASHC4, NPPB, ZFC3H1, PDK1, PLK2, CAPS2, CHM, ZSCAN30, ELAVL2, PRPF40A, ATF3, RAD50, SMARCAD1, HLTF, DDX60, TNMD, DENND2D, SMAD9, NKTR, GFRA1, H2AC6, DNAJC21, CENPE, RCCD1, HERC6, CCNC, PPARGC1A, BRAF, LMOD1, GPR176, HSP90AA1, ANGPTL6, DUSP14, BRCA2, CALML4, H2BC6, DDIT3, DEK, FAM241A, NPR3, NES, PAPSS2, CCDC122, ARMC2, RO60, ZBTB41, SPOPL, FBLN5, PPP1R1B, LRCH2, LDHA, KCNK3, SLC16A6, EMC2, GBP3, PLP1, DRC8, PPP1R12A, RPS6KB1, NECAB3, AK4, RSAD2, FMR1, UPF3B, KRIT1, MAGI3, MARCHF7, HOOK3, RBP1, ASPN, MAP2K6, GBP6, PROKR1, SLK, ETNK1, BCL11B, STAG2, ASPM, ANPEP, HDGFL3, ATOH8, FUBP1, PLK4, POLE2, MYEF2, USP18, GLIPR1, SOX11, PAXBP1, RBP2, CASP12, PLA2G4C, BRCC3, CCDC112, GBP7, TNC, RORA, EIF2AK2, OXR1, SOCS2, PPIP5K2, ABI3BP, PRPF39, TMED5, GLDC, JRKL, GBP4, RBMS3, PGM2L1, EFCAB3, RGS11, PLCB4, RAB30, CHRD, THSD7A, ANKLE1, DCUN1D1, IFIT3, PLXNA4, CEP70, KLHL28, ME3, RBM25, FAM169A, CEP135, CHD1, ATP13A3, SMC4, FNDC1, NBEAL1, TASOR2, GLI1, ECM2, APC, MTMR7, RESF1, SMCHD1, SCAI, FNIP1, DCHS2, BTBD8, HGF, DMKN, FBXO5, GRAMD1C, STC1, CLOCK, SLC7A3, TFPI, PNISR, VLDLR, SLC25A36, ONECUT2, FABP5, ARID5A, PYGO1, UNC13C, ZAN, GPC6, PTPN13, FBXO48, PTPRF, PHF10, GADD45B, NOD1, SLC35G2, BRIP1, PDS5B, ANKRD13D, PTPN4, GARIN1B, NR2F6, ISG15, CEP85L, RNPC3, PALS1, CDSN, MCAM, ARHGAP11A, SLFN5, PARM1, ARL4D, PGGT1B, SHMT2, RECQL4, RNF32, ANKRD12, CRIM1, GCC2, VCAN, PPP4R3B, MYBL2, YTHDC2, SEMA3C, ZUP1, SERINC4, AARS1, NOL8, GDAP1L1, TAOK1, CHML, PDE1A, SMC6, MANEA, ITSN2, ESF1, FAM107B, TLR1, ZFPM2, ARSJ, SMC5, MX1, SUCO, SERPING1, NASP, HDX, TMEM184C, IFT74, SGCD, ZDHHC20, DHRS9, SELENOW, ANKRD1, GRIA1, EXOC5, MAP1B, CALCRL, DLK1, SH3BGRL, ASCC3, ODC1, MTCP1, SP4, SLC24A5, DGKH, LRRC8B, SEC62, MARCKS, TBC1D32, PPP1R3B, FNBP1L, FRK, THBS1, ATG16L2, ATP11C, MINDY2, VPS13A, MIF, SMC2, GBP2, ALKBH8, PFKL, LZTFL1, MEF2A, NCALD, SOCS4, ALS2CL, ACVR2A, PIBF1, GSTT1, GGT6, PREX2, ERBIN, CD2AP, SANBR, UCHL5, ROCK2, PSPH, TRPM7, GUF1, KRT7, DZIP3, STX1B, DHFR, TBXA2R, BAIAP2L1, MAN2A1, ROCK1, CFAP210, NIN, SLC7A5, IL6, MTHFD1L, PDE1C, ZNF431, LDB3, HOXD4, NAALADL1, DYNC2H1, MASTL, JAK3, CDHR1, UBE2V2, FSBP

Column: PTR-40-6154-s001.xlsx-Sheet1-Unnamed_146
Genes (329): CYB5A, ATP8A2, TCP11L2, MMP13, ATP13A2, IL17RD, BCKDHA, C1QTNF1, PRKAR1B, CTSD, GPR149, LRRN4CL, SNTA1, TNR, OSGIN1, KRT17, ITGB3, PTGDS, FBXO2, PTGFR, CD38, GJA5, TMEM179, PLD3, CFAP161, ETV1, GSTA5, DNAJC12, INAVA, DIPK1A, AOC1, ATP6V0A4, MYMX, OLFM1, FAM20C, OGDHL, ALDH2, MYO7A, ARHGAP24, LMCD1, GALNT15, PLXDC1, ELFN1, FGF17, ABI3, PECAM1, CROCC2, PTCH2, INSL6, OBSCN, ATP8B3, FAM180A, XDH, GPC1, PLIN4, CTSW, TKT, RAB3IL1, MMP3, MRGPRF, SYN1, SLC9A9, DPEP1, RAP1GAP, GSTO1, RASSF6, UAP1L1, DPT, LRRC14B, ASB4, SCML4, TMEM229B, ASGR1, TIMP4, SRPX2, TOR4A, KLHL33, MGST1, TRIM63, SLC8B1, RHOBTB2, INKA1, PTGIR, FAM13A, COPRS, CNDP2, ARHGAP22, SLC66A1, SLC8A3, NTN5, CD300LB, MFSD11, CACNB2, FAIM2, LRIG1, TNNT2, SLC38A7, ARAP3, VPS11, CD33, ALDH3A1, RAB20, CAGE1, MN1, PNPLA7, H4C8, TYMP, TESMIN, GPSM3, PGD, ABCA9, PARD6B, MYH11, SEPTIN4, STRA6, PRXL2A, SLC7A7, ITGA10, PRCD, TSKU, SPRY4, MYO5C, CARD14, PCDHGB7, M1AP, NRXN2, LRTM1, CCDC3, TMEM38A, BDH2, COL18A1, MARCHF10, ACP3, CEBPB, NEU1, MOCS1, CD93, SYN2, MEP1A, TLR7, LRRC24, JAM2, IL12RB1, ADCYAP1R1, NID1, H4C4, RENBP, PDLIM2, SEMA5A, CATIP, CDK2AP2, ACKR2, FTL, GSTM1, FMNL3, ABCC4, CD80, UGT1A8, CHST11, TENM4, DTX4, IFI30, GSTA3, SORD, CHRNB1, ENTPD5, ALOXE3, GLUL, HIC1, SH3GL3, GAA, GCLC, DLGAP1, ADCY7, KCTD14, PLA2G7, BLVRB, ATG9B, RAP1GAP2, TNNT3, NIM1K, GALNT9, SPAAR, GSTA1, GPR84, FGD2, CALCOCO1, MMP14, H2BC12, CCL8, MATN2, THBS2, GPR153, RAPGEF3, RASA3, MRGPRD, ZNF423, NWD1, HMCN2, MFSD6, CCL11, C1QTNF5, GLMP, TMEM86A, GSDME, ITGB2, PCDHA9, FGFBP1, ENPP1, GALR2, UBTD1, HTRA3, HSPB2, HEXB, ITGB5, PLCB2, AHNAK2, CREG1, TNNI2, ANKRD66, SLC11A1, GCHFR, FTH1, FNDC10, GDPD1, ABHD4, GSTA4, IL16, SLC1A2, MFAP4, LGR6, ZFPM1, GRINA, CLDN9, CDH23, FGFR1, LARS2, MFAP3L, SLC45A4, PRTG, ADAMTSL2, DISP2, CPT1A, CREBL2, HMOX1, IL6R, SSTR5, TNS4, MMD, SLC39A4, MMP8, AOX1, IKBKG, SQSTM1, DPP7, ZXDA, ATP1A3, CTNS, TMEM204, NXPE4, MIMS2, RORC, CCR7, ALAS1, ENDOU, EPHX1, ASS1, ISLR, EEIG1, AGT, RAB43, ACSBG1, SLC40A1, VSIR, ANGPT4, CTSH, RNASE1, ADAMTS15, LAPTM4B, MGP, ENTPD2, CAMKMT, PGAM2, CLDN15, DEDD2, GIPC2, CHST15, EPPK1, HLF, SGCA, PNPO, MMP2, PTPRN, NQO1, GJC2, CYGB, GNPDA1, TCN2, SLC6A6, OIT3, TMEM278, MROH1, SPTBN4, NEURL3, IGFBP4, SSH2, CFAP251, CCDC194, SLC48A1, CALR3, IRAK2, KRT8, PCDHGC3, TMC3, GSTA2, SLC16A5, ADAMTS7, IGFBP6, SYNPO2, RDH10, EBF2, TMEM202, WDR81, AGRP, HSD11B1, MMRN2, FLCN, PHOSPHO1, SORCS2
